Paper: PMC13691501
Source: Rummagene, which extracts columns of genes from supplementary tables. Genes are given as human symbols even where the study used another organism, and not in the table's order.

Column: mmc1.xlsx-Supplementary_Table_2-Symbol; mmc1.xlsx-Supplementary_Table_2-GENE
Genes (25): ACOT6, ASXL3, CALCA, CIDEC, CLDN10, CSMD1, DLG2, FAM240A, GATA5, HIGD2B, INSM2, LCN1, LRP1B, NEXMIF, OTOS, PPARGC1A, PRRT4, RIMKLA, SERPIND1, SLC35F4, SLC4A4, SLC5A5, SLITRK5, TMEM174, TMEM179

Column: mmc1.xlsx-Supplementary_Table_3-Symbol
Genes (16): ACOT6, ASXL3, CLDN10, DLG2, FAM240A, GATA5, HIGD2B, LRP1B, NEXMIF, OTOS, PPARGC1A, PRRT4, RIMKLA, SLC4A4, SLITRK5, TMEM179
